Paper: PMC7825356 (part 5 of 7)
Source: Rummagene, which extracts columns of genes from supplementary tables. Genes are given as human symbols even where the study used another organism, and not in the table's order.

Column: 8844261.f3.docx-123-DCN
Caption: Supplementary 3 Table S2: prediction results for hsa-miR-4443  Click here for additional data file
Genes (52): PLXNC1 IGF1 ANKS1B IKBIP TDG CHST11 SLC41A2 TXNRD1 NTN4 TMCC3 C12orf42 SLC25A3 SOCS2 APAF1 UTP20 HCFC2 MYBPC1 ALDH1L2 NR2C1 FGD6 ANO4 NUDT4 GAS2L3 CEP83 MRPL42 PLEKHG7 PAH SCYL2 NFYB CFAP54 DEPDC4 USP44 BTG1 DRAM1 TMPO GARIN6 HAL NT5DC3 CRADD CCDC38 STAB2 SPIC UQCC6 ACTR6 PARPBP VEZT NUP37 SLC17A8 LTA4H BLTP3B NEDD1 CDK17

Column: 8844261.f3.docx-124-APPL2
Caption: Supplementary 3 Table S2: prediction results for hsa-miR-4443  Click here for additional data file
Genes (52): TNFAIP8 DCP2 GRAMD2B HSD17B4 KCNN2 ATG12 SLC25A46 MACIR SRP19 TMEM232 STARD4 PHAX MCC PPIP5K2 TMED7 CDO1 TRIM36 EPB41L4A DMXL1 COMMD10 NREP FER TMEM263 CCDC112 RIC8B DTWD2 YTHDC2 TCP11L2 CAMK4 SEMA6A PRR16 CSNK1G3 POLR3B CKAP4 EFNA5 WDR36 APC ALDH7A1 ARL14EPL FEM1C PJA2 AP3S1 TSSK1B SRFBP1 CEP120 ZNF608 SNCAIP SNX2 TMED7-TICAM2 NUDT12 PRDM6 NUAK1

Column: 8844261.f3.docx-125-TEX43
Caption: Supplementary 3 Table S2: prediction results for hsa-miR-4443  Click here for additional data file
Genes (50): SHROOM1 SOWAHA PCBD2 CAMLG P4HA2 SLC27A6 AFF4 CSF2 PPP2CA PDLIM4 RAPGEF6 LYRM7 DDX46 ZCCHC10 IL3 RAD50 FNIP1 CCNI2 PITX1 MEIKIN ISOC1 IL4 UBE2B VDAC1 JADE2 SAR1B MEGF10 XTBD1 IRF1 SEC24A SLC22A5 CHSY3 C5orf63 HSPA4 GDF9 MACROH2A1 DCANP1 LMNB1 C5orf15 TCF7 CDKL3 UQCRQ FSTL4 SLC12A2 CTXN3 ACSL6 CCDC192 KIF3A IL13 SKP1

Column: 8844261.f3.docx-126-TIFAB
Caption: Supplementary 3 Table S2: prediction results for hsa-miR-4443  Click here for additional data file
Genes (52): KIF20A HNRNPA0 ECSCR SLC23A1 DNAJC18 HBEGF REEP2 NRG2 STING1 FAM53C FAM13B GFRA3 PAIP2 HSPA9 ETF1 PKD2L2 SPATA24 CD14 SLC35A4 ANKHD1 MYOT HARS1 MATR3 SPOCK1 EIF4EBP3 SIL1 EGR1 PURA CDC23 WNT8A SMAD5 KDM3B KLHL3 UBE2D2 CXCL14 DND1 SLC25A48 NDUFA2 ANKHD1-EIF4EBP3 NEUROG1 WDR55 BRD8 TRPC7 CXXC5 SRA1 IL9 TMCO6 CDC25C LRRTM2 NME5 PSD2 PFDN1

Column: 8844261.f3.docx-127-HARS2
Caption: Supplementary 3 Table S2: prediction results for hsa-miR-4443  Click here for additional data file
Genes (52): USP33 CLCA2 CLCA1 DDAH1 RBMXL1 BCL10 ZNHIT6 RPF1 ADGRL4 LRRC8B PTGFR TTLL7 CCN1 SLC44A5 DNAI3 GNG5 PRKACB DNAJB4 DNASE2B CLCA4 GBP7 LMO4 SSX2IP GBP6 MCOLN3 GBP2 FUBP1 GBP1 PKN2 KYAT3 GBP3 MSH4 PIGK SAMD13 ACADM ST6GALNAC5 GBP5 ZZZ3 ODF2L SH3GLB1 COL24A1 CTBS ADGRL2 HS2ST1 LRRC8C LHX8 C1orf52 AK5 MIGA1 GBP4 IFI44L GIPC2

Column: 8844261.f3.docx-128-ZNF326
Caption: Supplementary 3 Table S2: prediction results for hsa-miR-4443  Click here for additional data file
Genes (52): PLPPR5 PRMT6 NBPF6 HENMT1 DBT TLCD4 AGL F3 DIPK1A MTF2 RPAP2 CDC14A VCAM1 ABCD3 DPH5 SLC35A3 EPHX4 RNPC3 LRRC39 OLFM3 VAV3 PTBP2 NTNG1 SLC71A1 GFI1 ABCA4 AMY1B EEIG2 SLC30A7 EVI5 SASS6 SNX7 FRRS1 PLPPR4 AMY1C NBPF4 TGFBR3 SETSIP TRMT13 EXTL2 BCAR3 ZNF644 ARHGAP29 DPYD GLMN CNN3 PALMD BTBD8 BARHL2 TMED5 BRDT AMY1A

Column: 8844261.f3.docx-129-PRPF38B
Caption: Supplementary 3 Table S2: prediction results for hsa-miR-4443  Click here for additional data file
Genes (51): SORT1 MYBPHL CYB561D1 GSTM4 CHI3L2 GNAT2 EPS8L3 DENND2D DRAM2 GNAI3 ATXN7L2 SLC16A4 CD53 FNDC7 PSRC1 CFAP276 AMPD2 AKNAD1 GSTM3 AHCYL1 ELAPOR1 CHIA PSMA5 GPSM2 CIMAP3 C1orf162 WDR47 AMIGO1 STRIP1 ALX3 GPR61 LRIF1 GSTM2 ATP5PB GSTM5 UBL4B WDR77 SYPL2 CSF1 CLCC1 KCNA3 LAMTOR5 RBM15 OVGP1 CELSR2 KCNA2 KCNA10 PROK1 TMEM167B SLC6A17 KCNC4

Column: 8844261.f3.docx-130-CCND1
Caption: Supplementary 3 Table S2: prediction results for hsa-miR-4443  Click here for additional data file
Genes (52): ERG DRD2 MX1 FGF19 SH3BGR FGF4 CTTN HTR3A SIDT2 BACE2 CADM1 CLDN25 DSCAM RIPK4 DRC4 CEP164 PRDM15 ANO1 RBM7 FXYD6-FXYD2 PPFIA1 NNMT TMPRSS2 ETS2 TMPRSS5 FGF3 B3GALT5 BRWD1 PCSK7 ZW10 LTO1 LCA5L DSCAML1 BACE1 PRDM7 NXPE4 USP28 ANKK1 KCNJ15 SIK3 FXYD2 PAFAH1B2 TAGLN RNF214 FADD IGSF5 APOA5 NXPE1 ZBTB16 APOA1 BUD13 ZPR1

Column: 8844261.f3.docx-131-FXYD6
Caption: Supplementary 3 Table S2: prediction results for hsa-miR-4443  Click here for additional data file
Genes (52): USP2 UPK2 TMPRSS13 H2AX TMEM25 HINFP ABCG4 UBASH3B CENATAC CBL C2CD2L BLID CD3G PHLDB1 NHERF4 POU2F3 SORL1 CD3D MPZL3 DPAGT1 SCN4B TLCD5 NLRX1 IFT46 ARCN1 KMT2A RNF26 SLC37A4 TREH TMPRSS4 BCL9L OAF SC5D ARHGEF12 VPS11 GRIK4 TRIM29 HMBS DDX6 MCAM CRTAM DRC12 FOXR1 THY1 CXCR5 TECTA HYOU1 UBE4A TBCEL NECTIN1 JAML IL10RA

Column: 8844261.f3.docx-132-JHY
Caption: Supplementary 3 Table S2: prediction results for hsa-miR-4443  Click here for additional data file
Genes (51): MSANTD2 PATE1 OR8B8 BSX OR10G7 FEZ1 HYLS1 CHEK1 SCN3B SRPRA FLI1 SIAE TIRAP OR4D5 HSPA8 SIRAL1 HEPACAM OR8D1 DDX25 CLMP OR8B2 FYRD1 OR6T1 SLC37A2 EI24 HEPN1 ST3GAL4 ETS1 KIRREL3 ROBO4 NRGN FOXRED1 SPA17 OR10G9 PUS3 PANX3 PATE3 PKNOX2 VWA5A ROBO3 OR8B3 GRAMD1B OR10S1 PATE4 CDON ZNF202 TMEM218 RPUSD4 OR6X1 STT3A DCPS

Column: 8844261.f3.docx-133-KCNJ1
Caption: Supplementary 3 Table S2: prediction results for hsa-miR-4443  Click here for additional data file
Genes (50): NR4A1 SNX19 SLC6A13 ANKRD33 BIN2 SCN8A KRT84 OPCML ZBTB44 PRDM10 KRT7 VPS26B KRT80 TP53AIP1 ARHGAP32 ADAMTS15 APLP2 KRT75 JAM3 FIGNL2 CCDC77 SLC4A8 ST14 KRT85 NCAPD3 TAMALIN KRT81 SLC6A12 KRT6B GLB1L3 GALNT6 KRT82 IGSF9B NFRKB KCNJ5 IQSEC3 ACVR1B KRT83 ACAD8 KRT86 SMAGP ADAMTS8 KDM5A CELA1 BARX2 NTM DAZAP2 KRT6C TMEM45B B3GAT1

Column: 8844261.f3.docx-134-KRT6A
Caption: Supplementary 3 Table S2: prediction results for hsa-miR-4443  Click here for additional data file
Genes (52): TNS2 KRT77 KRT2 HOXC12 CBX5 HOXC10 GTSF1 HOXC13 KRT3 TARBP2 KRT74 KRT78 PRR13 SP7 ATF7 HOXC8 ESPL1 SMUG1 ZNF740 KRT73 NFE2 KRT76 PDE1B ITGB7 KRT4 SP1 HOXC11 EIF4B CSAD AAAS AMHR2 ZNF385A KRT71 MAP3K12 COPZ1 KRT79 CALCOCO1 RARG KRT72 PCBP2 KRT8 PPP1R1A ATP5MC2 SPRYD3 IGFBP6 HOXC6 HOXC4 SLC61A1 GPR84 ITGA5 HOXC5 SOAT2

Column: 8844261.f3.docx-135-LACRT
Caption: Supplementary 3 Table S2: prediction results for hsa-miR-4443  Click here for additional data file
Genes (52): PTGES3 SMARCC2 OR9K2 OR6C74 MYL6B ITGA7 SPRYD4 TIMELESS CD63 COQ10A CNPY2 SLC39A5 RDH5 RAB5B NACA BLOC1S1 RPS26 DGKA TESPA1 ANKRD52 OR6C75 GLS2 CDK2 OR6C6 CS PA2G4 OR6C4 TMT1B OR6C3 APOF PMEL IL23A GDF11 OR6C68 ESYT1 NEUROD4 ERBB3 PYM1 BAZ2A RBMS2 MMP19 RPL41 ZC3H10 RNF41 SARNP SUOX OR6C2 PAN2 MIP OR10P1 IKZF4 STAT2

Column: 8844261.f3.docx-136-HSD17B6
Caption: Supplementary 3 Table S2: prediction results for hsa-miR-4443  Click here for additional data file
Genes (50): HIVEP1 TSFM INHBC NEDD9 LRP1 ERVFRD-1 EEF1AKMT3 RDH16 DCTN2 CYP27B1 SHMT2 OS9 SDR9C7 TSPAN31 STAT6 GLI1 PHACTR1 ADTRP DTX3 ACKR5 CDK4 NEMP1 DDIT3 ARHGEF25 MON2 MYO1A METTL1 R3HDM2 ARHGAP9 NXPH4 TMEM170B B4GALNT1 SLC16A7 SIRT5 COXFA4L2 TBC1D7-LOC100130357 NAB2 AVIL KIF5A USP15 AGAP2 LRIG3 TBC1D7 TAFA2 GFOD1 MBD6 PIP4K2C ZBTB39 EDN1 INHBE

Column: 8844261.f3.docx-137-RANBP9
Caption: Supplementary 3 Table S2: prediction results for hsa-miR-4443  Click here for additional data file
Genes (51): TDP2 NRSN1 DCDC2 H2AC4 SLC17A3 DEK STMND1 PRL H3C1 RBM24 DTNBP1 MRS2 KIAA0319 CDKAL1 KDM1B RNF182 H1-2 JARID2 HDGFL1 E2F3 SLC17A1 C6orf62 CARMIL1 SCGN ARMH2 GMNN MYLIP MCUR1 NUP153 RIPOR2 H1-4 H3C2 ALDH5A1 H3C7 ATXN1 KIF13A SLC17A2 H2BC3 H3C6 MBOAT1 TPMT HFE TRIM38 RNF144B NHLRC1 GPLD1 BTN3A2 H3C3 CAP2 ACOT13 H1-1

Column: 8844261.f3.docx-138-BTN2A2
Caption: Supplementary 3 Table S2: prediction results for hsa-miR-4443  Click here for additional data file
Genes (52): ZKSCAN8 ZKSCAN4 ZSCAN9 OR2B2 TRIM39 BTN3A3 RPP21 HLA-A H2BC14 H3C11 ZNF391 ZSCAN12 H2AC13 RNF39 OR2H2 OR2B6 HLA-E GPX5 ZSCAN26 ZSCAN31 TRIM26 HMGN4 BTN3A1 H2AC17 BTN2A1 POM121L2 PRSS16 HLA-F TRIM10 H2BC15 ABT1 PPP1R11 H3C10 H3C12 GNL1 OR11A1 UBD GPX6 PRR3 OR2H1 ZKSCAN3 SCAND3 H2AC12 TRIM40 H2AC14 MAS1L ZNF184 GABBR1 BTN1A1 TRIM39-RPP21 ZSCAN23 HLA-G

Column: 8844261.f3.docx-139-ABCF1
Caption: Supplementary 3 Table S2: prediction results for hsa-miR-4443  Click here for additional data file
Genes (52): FLOT1 SFTA2 MUC21 DHX16 LY6G5B C6orf47 CAST MDC1 C6orf136 TUBB TCF19 GLRX APOM PSORS1C1 MCCD1 ELL2 RFESD NCR3 GPANK1 PPP1R10 PPP1R18 ERAP1 ATAT1 PCSK1 NFKBIL1 ERAP2 LST1 MICA C6orf15 PRRC2A MUCL3 NRM POU5F1 BAG6 VARS2 MUC22 HLA-B AIF1 MICB IER3 TNF RHOBTB3 CDSN PSORS1C2 GPR150 SPATA9 CSNK2B DDX39B DDR1 CCHCR1 LTA MRPS18B

Column: 8844261.f3.docx-140-LNPEP
Caption: Supplementary 3 Table S2: prediction results for hsa-miR-4443  Click here for additional data file
Genes (52): BSDC1 SYNC DCDC2B LIX1 ADGRB2 TSSK3 TRIM62 CHD1 TINAGL1 DLGAP3 HMGB4 TMEM39B ZSCAN20 TMEM54 CCDC28B SLCO4C1 TMEM234 GJB5 GIN1 FABP3 AZIN2 TSLIG1 EIF3I GJB4 GJB3 COL16A1 IQCC RBBP4 S100PBP ST8SIA4 SPOCD1 GJA4 PAM RNF19B YARS1 SMIM12 LCK FNDC5 C1orf94 HPCA AK2 ZMYM6 KPNA6 NHSL3 SLCO6A1 KHDRBS1 ZBTB8B FAM229A HCRTR1 ZBTB8A PHC2 PEF1

Column: 8844261.f3.docx-141-ZMYM1
Caption: Supplementary 3 Table S2: prediction results for hsa-miR-4443  Click here for additional data file
Genes (51): MYCL TRAPPC3 C1orf122 TMCO2 MTF1 CLSPN RHBDL2 MRPS15 SNIP1 TEKT2 COL9A2 HEYL CSF3R GNL2 POU3F1 MACF1 PABPC4 NCDN MAP7D1 AGO4 MANEAL DNALI1 BMP8A EVA1B OSCP1 RRAGC TRIT1 SF3A3 MFSD2A RLF COL8A2 RSPO1 INPP5B ZC3H12A CAP1 STK40 C1orf216 PSMB2 ADPRS GRIK3 UTP11 YRDC CDCA8 KIAA0319L HPCAL4 AGO1 ZMYM4 MEAF6 THRAP3 AIRIM PPT1

Column: 8844261.f3.docx-142-SMAP2
Caption: Supplementary 3 Table S2: prediction results for hsa-miR-4443  Click here for additional data file
Genes (52): RIMS3 MPL IPO13 B4GALT2 SLFNL1 RIMKLA ATP6V0B HYI ST3GAL3 CFAP57 TMEM53 FOXJ3 ARTN CCDC24 YBX1 RNF220 MED8 ZFP69B SCMH1 CLDN19 SLC2A1 C1orf210 EBNA1BP2 DMAP1 CFAP144 CTPS1 TMEM269 ZFP69 C1orf50 PTPRF ERI3 ZMYND12 SZT2 CCDC30 ARMH1 ZNF691 DPH2 NFYC KDM4A HIVEP3 CDC20 KLF18 KCNQ4 ERMAP GUCA2A ELOVL1 EDN2 PPCS KIF2C EXO5 SLC6A9 TIE1

Column: 8844261.f3.docx-143-RPS8
Caption: Supplementary 3 Table S2: prediction results for hsa-miR-4443  Click here for additional data file
Genes (52): DCT GPC6 GPR180 SUGT1 PCDH20 PRR20B DZIP1 ABCC4 CKAP2 ACOD1 DIS3 PRR20C MYCBP2 PIBF1 RAP2A RBM26 SLITRK6 PRR20E HS6ST3 TDRD3 LMO7 SLITRK5 COMMD6 EDNRB UGGT2 POU4F1 KLF5 MZT1 HNRNPA1L2 KLF12 PCDH9 GPC5 IPO5 TBC1D4 DACH1 SOX21 PCDH17 OBI1 SPRY2 TGDS SLITRK1 SCEL PRR20A PRR20D FARP1 SLAIN1 DIAPH3 KLHL1 MBNL2 KCTD12 LOC112267897 DNAJC3

Column: 8844261.f3.docx-144-STK24
Caption: Supplementary 3 Table S2: prediction results for hsa-miR-4443  Click here for additional data file
Genes (52): ZIC5 LAMP1 FGF14 ATP11A PCID2 PROZ LRTM3 ARGLU1 TMEM255B EFNB2 ATP4B ABHD13 ANKRD10 TNFSF13B DCUN1D2 ADPRHL1 SOX1 POGLUT2 ING1 F7 CUL4A COL4A2 SPACA7 BIVM TUBGCP3 TPP2 RASA3 ARHGEF7 OR11H12 NALCN NAXD MYO16 GRTP1 PCCA TMTC4 CHAMP1 DOCK9 CARS2 COL4A1 MCF2L CFAP97D2 TM9SF2 SLC9D1 CDC16 LIG4 GGACT GAS6 ITGBL1 F10 NALF1 ZIC2 UBAC2

Column: 8844261.f3.docx-145-POTEM
Caption: Supplementary 3 Table S2: prediction results for hsa-miR-4443  Click here for additional data file
Genes (52): HAUS4 METTL17 PIP4P1 RNASE1 RNASE7 OR4K3 RNASE8 TTC5 KLHL33 CCNB1IP1 ARHGEF40 RNASE4 OR4M1 TPPP2 MMP14 AJUBA SALL2 OR4N2 SUPT16H RAB2B OXA1L RBM23 OR10G2 ZNF219 HNRNPC RPGRIP1 PARP2 OSGEP LRP10 RNASE9 TOX4 TMEM253 REM2 CHD8 OR6S1 MRPL52 SLC7A7 METTL3 ANG EDDM3B OR4K15 TEP1 OR5AU1 NDRG2 OR10G3 OR6J1 OR11H2 RNASE3 OR11G2 OR4E1 OR4Q3 APEX1

Column: 8844261.f3.docx-146-C14orf93
Caption: Supplementary 3 Table S2: prediction results for hsa-miR-4443  Click here for additional data file
Genes (52): ETV4 COASY MPP2 CNTNAP1 NAGS MPP3 KCNH4 RETREG3 NAGLU PTGES3L MLX HSD17B1 PYY EZH1 PSMB5 CNTD1 NBR1 RAB5C WNK4 STAT5A PSME3 MEOX1 G6PC1 CFAP97D1 BRCA1 ARL4D DUSP3 CAVIN1 AARSD1 AOC2 SOST CCR10 DHX8 PSMB11 CD300LG PTGES3L-AARSD1 RND2 PPY STAT3 TMEM101 ACIN1 CDH24 PSMC3IP PLEKHH3 TMEM106A VAT1 TUBG2 AOC3 BECN1 RAMP2 ATP6V0A1 RUNDC1

Column: 8844261.f3.docx-147-LSM12
Caption: Supplementary 3 Table S2: prediction results for hsa-miR-4443  Click here for additional data file
Genes (52): GJC1 ITGA2B C1QL1 KANSL1 LRRC37A2 EFTUD2 GPATCH8 LRRC37A SPATA32 HEXIM1 ASB16 CRHR1 ARL17B NPEPPS TMUB2 ATXN7L3 FAM187A LINC02210-CRHR1 KPNB1 PLCD3 RPRML MYL4 FMNL1 FZD2 ARHGAP27 HEXIM2 PLEKHM1 DBF4B GRN KIF18B ADAM11 ITGB3 MAPT SPPL2C UBTF ACBD4 NMT1 EFCAB13 HROB GFAP DNAAF19 MAP3K14 HDAC5 G6PC3 ARL17A MEIOC DCAKD GOSR2 WNT9B SLC4A1 SLC25A39 TBKBP1

Column: 8844261.f3.docx-148-TBX21
Caption: Supplementary 3 Table S2: prediction results for hsa-miR-4443  Click here for additional data file
Genes (52): ZNF652 HOXB1 SPOP HOXB6 TTLL6 UBE2Z EME1 SP2 PNPO XYLT2 CHAD HOXB9 PDK2 SGCA CBX1 PHOSPHO1 B4GALNT2 ITGA3 LRRC59 TMEM92 HOXB13 KAT7 ACSF2 PRAC2 TAC4 MYCBPAP SPATA20 CALCOCO2 PRR15L ABI3 IGF2BP1 CDK5RAP3 CACNA1G SKAP1 HOXB5 SNX11 NFE2L1 SAMD14 FAM117A OSBPL7 RSAD1 DLX4 LRRC46 DLX3 HOXB4 SP6 NXPH3 GNGT2 MRPL10 HOXB3 HOXB8 SCRN2

Column: 8844261.f3.docx-149-ABCC3
Caption: Supplementary 3 Table S2: prediction results for hsa-miR-4443  Click here for additional data file
Genes (51): ZSCAN21 PDAP1 GAL3ST4 PCOLCE TAF6 ZNF3 ANKRD40 AGFG2 ZCWPW1 PILRA ZKSCAN1 CYP3A4 STAG3 MEPCE CYP3A5 GJC3 CYP3A7 LUC7L3 NYAP1 FBXO24 ZNF655 BUD31 MBLAC1 TRAPPC14 ATP5MF-PTCD1 ANKRD40CL PPP1R35 ZKSCAN5 TMEM225B CPSF4 CNPY4 ZNF789 SPDYE3 PVRIG MCM7 ZNF394 TSC22D4 ZSCAN25 ZBED8L CYP3A43 TOB1 LRCH4 SAP25 AZGP1 PTCD1 TRIM4 CYP3A7-CYP3A51P WFIKKN2 AP4M1 GPC2 OR2AE1

Column: 8844261.f3.docx-150-MOSPD3
Caption: Supplementary 3 Table S2: prediction results for hsa-miR-4443  Click here for additional data file
Genes (51): MUC17 NAPEPLD AP1S1 PMPCB PLOD3 SRPK2 SERPINE1 KMT2E SLC26A5 RELN ORAI2 EPO MUC3A ORC5 ACTL6B FAM185A EPHB4 LHFPL3 POLR2J3 IFT22 RASA4 ACHE PUS7 SLC12A9 CUX1 SPDYE2B LRRC17 LRWD1 CLDN15 MOGAT3 SPDYE2 TFR2 MYL10 COL26A1 RASA4B POLR2J2 ZNHIT1 ZAN PRKRIP1 TRIP6 MUC12 ARMC10 POLR2J DNAJC2 FBXL13 VGF ALKBH4 SRRT UPK3BL1 RINT1 SPDYE6

Column: 8844261.f3.docx-151-EFCAB10
Caption: Supplementary 3 Table S2: prediction results for hsa-miR-4443  Click here for additional data file
Genes (52): ASB15 CDHR3 COG5 KCND2 CAV1 TSPAN12 SLC26A4 MET RNF148 PNPLA8 FAM3C SMIM30 IMMP2L WNT16 PTPRZ1 TFEC GPR85 SYPL1 LAMB1 CCDC71L ST7 ZNF277 THAP5 CADPS2 SLC26A3 TES ATXN7L1 AASS CAPZA2 LSM8 GPR22 TMEM168 DOCK4 CBLL1 NAMPT NRCAM FEZF1 ANKRD7 SLC13A1 NDUFA5 DUS4L FOXP2 CFTR LAMB4 IQUB BCAP29 HBP1 PIK3CG TAS2R16 CTTNBP2 CAV2 PRKAR2B

Column: 8844261.f3.docx-152-WASL
Caption: Supplementary 3 Table S2: prediction results for hsa-miR-4443  Click here for additional data file
Genes (51): PARD6G SOCS6 LEP SPMAP2 CDH19 ZNF800 CNDP1 PLPP2 TSHZ1 RTTN IMPDH1 CALU CD226 OPN1SW ZNF516 KCP GCC1 HILPDA HYAL4 FSCN3 CCDC136 GALR1 FLNC C2CD4C RBFA DIPK1C CBLN2 PTGR3 SMIM21 GRM8 NFATC1 ZNF407 CNDP2 GARIN1B GPR37 SALL3 MIER2 GARIN1A RBM28 DOK6 ADNP2 ZNF236 HSBP1L1 LRRC4 ATP9B PRRT4 FBXO15 METTL2B ATP6V1F MBP POT1

Column: 8844261.f3.docx-153-SHC2
Caption: Supplementary 3 Table S2: prediction results for hsa-miR-4443  Click here for additional data file
Genes (51): ELANE EFNA2 CDC34 WDR18 ARHGAP45 STK11 POLRMT CFD CIMAP1D TCF3 KLF16 FSTL3 ARID3A RNF126 FGF22 ADAMTSL5 MBD3 KISS1R MADCAM1 PCSK4 MED16 R3HDM4 ABCA7 PTBP1 SCAMP4 DAZAP1 C19orf25 SBNO2 HCN2 GAMT PRSS57 GRIN3B CSNK1G2 CBARP PLPPR3 BSG MIDN NDUFS7 UQCR11 REXO1 ONECUT3 ABHD17A APC2 POLR2E ATP5F1D PLK5 CNN2 MISP BTBD2 REEP6 FAM174C

Column: 8844261.f3.docx-154-MKNK2
Caption: Supplementary 3 Table S2: prediction results for hsa-miR-4443  Click here for additional data file
Genes (52): DOT1L MFSD12 AP3D1 PIP5K1C MATK TLE2 ZFR2 SLC39A3 DAPK3 SMIM24 AMH GNA11 APBA3 EEF2 MRPL54 SGTA PIAS4 MAP2K2 CACTIN ZBTB7A MOB3A GNG7 JSRP1 DIRAS1 FZR1 GADD45B HMG20B DOHH THOP1 GIPC3 ZNF554 PLEKHJ1 TLE6 RAX2 TBXA2R NFIC TLE5 OAZ1 CELF5 TIMM13 ATCAY LMNB2 NMRK2 PEAK3 LSM7 TJP3 SF3A2 S1PR4 ZNF555 NCLN TEKTIP1 ZNF556

Column: 8844261.f3.docx-155-CREB3L3
Caption: Supplementary 3 Table S2: prediction results for hsa-miR-4443  Click here for additional data file
Genes (52): HSD11B1L MICOS13 SLC25A41 CHAF1A RPL36 ZNRF4 TIPE1 FUT5 ACER1 SH3GL1 TNFSF9 FEM1A SIRT6 VMAC CRB3 EBI3 TICAM1 FSD1 SHD KDM4B CLPP DPP9 TMIGD2 FUT6 DENND1C PLIN4 LRG1 PTPRS PRR22 PLIN3 ARRDC5 SLC25A23 SEMA6B FUT3 NDUFA11 PLIN5 UHRF1 CAPS RFX2 ALKBH7 HDGFL2 MPND LONP1 UBXN6 MLLT1 DUS3L GTF2F1 RANBP3 ANKRD24 MYDGF STAP2 ACSBG2

Column: 8844261.f3.docx-156-CD70
Caption: Supplementary 3 Table S2: prediction results for hsa-miR-4443  Click here for additional data file
Genes (52): SYNE3 TCL1A GON7 HHIPL1 VAV1 DICER1 EVL CBR1 UBR7 MCOLN1 TNFSF14 CLMN SETD3 ZNF358 PAPOLA SH2D3A ARHGEF18 GSC TCL1B BDKRB1 CCNK GSKIP SERPINA1 SERPINA12 BTBD7 IFI27L2 FAM181A GPR108 MOAP1 CBR3 INSR SERPINA9 PNPLA6 BDKRB2 SERPINA11 TRIP10 C3 EML1 SERPINA4 UNC79 ASB2 ADGRE1 C14orf132 CCDC197 SERPINA10 AK7 ITPK1 OTUB2 ATG2B ZNF557 DDX24 SERPINA5

Column: 8844261.f3.docx-157-DEGS2
Caption: Supplementary 3 Table S2: prediction results for hsa-miR-4443  Click here for additional data file
Genes (52): DIO3 COA8 DYNC1H1 XRCC3 BRF1 BAG5 CRIP2 CKB AKT1 CRIP1 PLD4 TMEM179 ASPG CEP170B AMN BTBD6 WDR25 GPR132 HSP90AA1 WDR20 BEGAIN MARK3 WARS1 TRMT61A CDC42BPB KIF26A JAG2 POTEB2 SLC25A47 TECPR2 ADSS1 PACS2 POTEB3 DLK1 SIVA1 RD3L INF2 ZNF839 CDCA4 TEDC1 MOK GOLGA6L6 CINP PPP1R13B AHNAK2 EIF5 TRAF3 PPP2R5C RTL1 TNFAIP2 ZFYVE21 SLC25A29

Column: 8844261.f3.docx-158-POTEB
Caption: Supplementary 3 Table S2: prediction results for hsa-miR-4443  Click here for additional data file
Genes (52): SCG5 GOLGA8M NSMCE3 ATP10A UBE3A CHRM5 ARHGAP11B MTMR10 EMC7 GABRB3 RYR3 OR4N4 GOLGA8G OTUD7A CYFIP1 ENTREP2 CHRFAM7A GOLGA8F APBA2 GOLGA8K KATNBL1 GOLGA8Q GABRA5 SNRPN GOLGA8R TJP1 SLC12A6 KLF13 HERC2 GOLGA8J ARHGAP11A GOLGA8N CHRNA7 GABRG3 NPAP1 EMC4 PGBD4 TUBGCP5 MAGEL2 SNURF GOLGA6L1 OCA2 AVEN OR4M2 GOLGA8H TRPM1 GOLGA8O GOLGA6L2 GOLGA8T NIPA1 FAN1 FMN1

Column: 8844261.f3.docx-159-NUTM1
Caption: Supplementary 3 Table S2: prediction results for hsa-miR-4443  Click here for additional data file
Genes (52): PLSCR3 TMEM95 SPEM2 RNF227 BMF TP53 DNAH2 SENP3 ATP1B2 CDIN1 EFNB3 GJD2 KCNAB3 TNFSF12 SOX15 MEIS2 EIF2AK4 KDM6B TNFSF12-TNFSF13 GUCY2D CYB5D1 RASGRP1 TMEM88 SLC35G6 ZBTB4 SPRED1 KCTD11 LPCAT4 MPDU1 GOLGA8B GOLGA8A ACAP1 GPR176 SAT2 TNK1 SHBG CNTROB NLGN2 TSLIG3B FXR2 WRAP53 TNFSF13 ZNF770 EIF5A THBS1 FSIP1 NANOGP8 SPEM1 NEURL4 TMEM102 CHRNB1 CD68

Column: 8844261.f3.docx-160-ALOX12B
Caption: Supplementary 3 Table S2: prediction results for hsa-miR-4443  Click here for additional data file
Genes (52): MYOCD NTN1 HS3ST3B1 MYH8 VAMP2 TRIM16 PFAS KRABD2 PMP22 CTC1 PER1 MYH13 ZNF286A RCVRN PIK3R6 FBXW10B ARHGAP44 MYH2 AURKB PIK3R5 HS3ST3A1 ADPRM PIRT ZNF18 SLC25A35 SPDYE4 BORCS6 ALOXE3 TVP23C CFAP52 TBC1D26 CDRT15 DNAH9 MYH10 TMEM107 RNF222 GLP2R RANGRF MFSD6L SCO1 RPL26 COX10 NDEL1 ZSWIM7 ARHGEF15 TMEM220 DHRS7C GAS7 USP43 TEKT3 MYH3 SHISA6

Column: 8844261.f3.docx-161-TTC19
Caption: Supplementary 3 Table S2: prediction results for hsa-miR-4443  Click here for additional data file
Genes (51): TOM1L2 FLCN ALDH3A1 MYO15A DHRS7B SHMT1 TOP3A LGALS9C RNF112 NCOR1 SPECC1 MAPK7 MAP2K3 PIGL PLD6 RAI1 SREBF1 DRC3 LRRC75A EPN2 B9D1 ALDH3A2 SACK1G FBXW10 ZNF287 CCDC144A TRPV2 CENPV MED9 KCNJ12 PRPSAP2 ULK2 SLC5A10 COPS3 NATD1 GRAP MPRIP LLGL1 MFAP4 TMEM11 MIEF2 NT5M GRAPL TVP23B FLII TBC1D28 LGALS9B SLC47A2 SMCR8 USP22 GID4

Column: 8844261.f3.docx-162-WSB1
Caption: Supplementary 3 Table S2: prediction results for hsa-miR-4443  Click here for additional data file
Genes (52): SLC46A1 POMGNT2 RPL23A PROCA1 TNFAIP1 LGALS9 VTN HIGD1A CCK TLCD1 RSKR CCDC13 KSR1 RAB34 SEBOX ABHD5 CYP8B1 ACKR2 SUPT6H SEC22C SS18L2 ZNF197 TMEM97 ZNF660 ZNF662 NEK8 ZNF35 TRAF4 VIPR1 ZNF852 VMA12 KRABD1 SNRK ALDOC NOS2 TOPAZ1 SARM1 KLHL40 ZNF445 BLTP2 TCAIM ZBTB47 SPAG5 CTNNB1 TRAK1 HHATL NLK FAM222B PIGS UNC119 FOXN1 POLDIP2

Column: 8844261.f3.docx-163-ZNF501
Caption: Supplementary 3 Table S2: prediction results for hsa-miR-4443  Click here for additional data file
Genes (52): LARS2 DHX30 SHISA5 ATRIP ALS2CL KIAA1143 XCR1 PFKFB4 SMARCC1 ELP6 CCR1 CRIPTO FYCO1 CCR3 CLEC3B ZNF589 SLC6A20 UCN2 CCDC12 MAP4 SACM1L FBXW12 COL7A1 LIMD1 UQCRC1 CCR2 LRRC2 SETD2 PTH1R NBEAL2 ZDHHC3 PLXNB1 TGM4 LTF PRSS50 KLHL18 KIF9 SCAP CCDC51 TMEM158 CCR9 CXCR6 CCRL2 CCR5 CAMP KIF15 EXOSC7 PTPN23 FAM240A LZTFL1 CDCP1 NME6

Column: 8844261.f3.docx-164-TMEM89
Caption: Supplementary 3 Table S2: prediction results for hsa-miR-4443  Click here for additional data file
Genes (51): TUSC2 ARIH2 SEMA3F HYAL1 C3orf62 NCKIPSD SLC26A6 TRAIP INKA1 WDR6 GNAT1 DALRD3 NDUFAF3 NICN1 GNAI2 IMPDH2 HYAL3 CELSR3 GPX1 RNF123 HYAL2 USP19 CACNA2D2 RBM5 IHO1 IP6K2 AMIGO3 MON1A DAG1 RBM6 PRKAR2A IP6K1 NPRL2 IFRD2 MST1 SEMA3B SLC38A3 APEH AMT LAMB2 CAMKV UBA7 CDHR4 QRICH1 USP4 ZMYND10 BSN RHOA CCDC71 RASSF1 CIMIP7

Column: 8844261.f3.docx-165-C3orf18
Caption: Supplementary 3 Table S2: prediction results for hsa-miR-4443  Click here for additional data file
Genes (52): DHRS2 SLC22A17 IRF9 BCL2L2 TEX264 REC8 RFTN2 ZFHX2 MYH6 MOB4 PABPN1 MARS2 MYH7 RNF31 NRL TM9SF1 JPH4 CPNE6 DOCK3 TSSK4 TINF2 HOMEZ DCAF11 RAD54L2 CIROP RNF212B CEBPE HEMK1 CISH BOLL GMPR2 RBM15B CARMIL3 DCAF1 IPO4 DHRS4 FITM1 PSME2 CMTM5 TGM1 GRM2 PCK2 EFS PLCL1 BCL2L2-PABPN1 PPP1R3E AP1G2 C14orf119 NGDN PSME1 THTPA SLC7A8

Column: 8844261.f3.docx-166-RABGGTA
Caption: Supplementary 3 Table S2: prediction results for hsa-miR-4443  Click here for additional data file
Genes (52): AP4S1 FAM177A1 BAZ1A SDR39U1 MIA2 EGLN3 DHRS1 TOGARAM1 GZMB PSMA6 LTB4R2 GZMH RALGAPA1 AKAP6 RIPK3 FOXG1 SSTR1 NKX2-8 STXBP6 SEC23A SPTSSA MIPOL1 FOXA1 COCH DTD2 TTC6 FBXO33 NFATC4 KLHL28 LTB4R PAX9 NKX2-1 NOVA1 NPAS3 DORIP1 PRKD1 CIDEB NOP9 CLEC14A ADCY4 NYNRIN GPR33 HECTD1 LRFN5 CMA1 SLC25A21 PRORP KHNYN NUBPL CFL2 G2E3 HEATR5A

Column: 8844261.f3.docx-167-FANCM
Caption: Supplementary 3 Table S2: prediction results for hsa-miR-4443  Click here for additional data file
Genes (52): MAPK1IP1L SLC35F4 GPR135 PTGDR ACTR10 AP5M1 SAV1 KLHDC1 LGALS3 NEMF DMAC2L PELI2 TRIM9 TBPL2 L2HGDH ARID4A DDHD1 PYGL KLHDC2 ERO1A FBXO34 GNG2 FERMT2 NID2 WDHD1 DACT1 GNPNAT1 TMX1 RPS29 FRMD6 OTX2 DAAM1 DLGAP5 CNIH1 STYX DNAAF2 CCDC198 ARF6 PTGER2 KIAA0586 JKAMP NIN KTN1 SAMD4A MDGA2 GPR137C CDKN3 CCDC175 TMEM260 GCH1 TXNDC16 CDKL1

Column: 8844261.f3.docx-168-RTN1
Caption: Supplementary 3 Table S2: prediction results for hsa-miR-4443  Click here for additional data file
Genes (52): PHGDH TTF2 SLC22A15 IGSF3 PTPN22 VTCN1 HAO2 ST7L CASQ2 KCND3 GDAP2 LRIG2 VANGL1 ATP1A1 WDR3 TBX15 BCL2L15 TENT5C SPAG17 DENND2C SIKE1 SYT6 RSBN1 MOV10 TMIGD3 MAN1A2 PTGFRN HIPK1 TAFA3 AMPD1 ADORA3 NGF RHOC TRIM33 TRIM45 SYCP1 PPM1J WNT2B NRAS ZNF697 LRRC9 CD101 DDX20 OLFML3 CTTNBP2NL MAGI3 CAPZA1 CD2 INKA2 RAP1A HMGCS2 NHLH2

Column: 8844261.f3.docx-169-REG4
Caption: Supplementary 3 Table S2: prediction results for hsa-miR-4443  Click here for additional data file
Genes (51): H2BC21 SF3B4 PPIAL4C SEC22B CHD1L NOTCH2 POLR3C RUMY4 H3-7 PIAS3 SRGAP2B RUMY3 NBPF15 PDZK1 PPIAL4D FMO5 PPIAL4G PPIAL4E ITGA10 GJA8 SV2A NBPF14 PDE4DIP PRKAB2 H2AC21 ACP6 NBPF20 H2AC18 TXNIP BCL9 FCGR1A NUDT17 NBPF19 NBPF9 RUMY2 NBPF11 MTMR11 ANKRD35 NUDT4B PPIAL4A PEX11B ADAM30 NBPF10 H2AC20 PPIAL4F GJA5 H3C13 RNF115 OTUD7B H2AC19 LIX1L

Column: 8844261.f3.docx-170-VPS45
Caption: Supplementary 3 Table S2: prediction results for hsa-miR-4443  Click here for additional data file
Genes (52): MINDY1 LINGO4 ANXA9 CGN ENSA TDRKH VPS72 TUFT1 OAZ3 TARS2 SETDB1 LYSMD1 PI4KB POGZ CIART RORC ECM1 MRPL9 PSMD4 ANP32E TCHH S100A11 THEM4 TNFAIP8L2-SCNM1 MCL1 GOLPH3L PSMB4 APH1A HORMAD1 ZNF687 CELF3 TCHHL1 CTSK SCNM1 BNIPL GABPB2 RFX5 SEMA6C PRUNE1 PRPF3 MRPS21 RPRD2 ADAMTSL4 ARNT PIP5K1A CTSS CERS2 SNX27 PLEKHO1 S100A10 SELENBP1 RIIAD1

Column: 8844261.f3.docx-171-RPTN
Caption: Supplementary 3 Table S2: prediction results for hsa-miR-4443  Click here for additional data file
Genes (52): KPLCE NFXL1 SLC10A4 OCIAD2 CWH43 LRRC66 LCE4A LCE5A KPRP SLAIN2 TEC CORIN TMEM33 ATP10D LCE3E TXK USP46 SGCB GABRA2 FLG KCTD8 BEND4 LNX1 DCAF4L1 GABRB1 CNGA1 LIMCH1 LCE1C FRYL SPATA18 CRNN FLG2 APBB2 COMMD8 GNPDA2 FIP1L1 LCE1A NIPAL1 SLC30A9 OCIAD1 NSUN7 ERVMER34-1 GUF1 ZAR1 YIPF7 LCE2A GABRG1 SHISA3 UCHL1 ATP8A1 LCE2C LCE3A

Column: 8844261.f3.docx-172-CHIC2
Caption: Supplementary 3 Table S2: prediction results for hsa-miR-4443  Click here for additional data file
Genes (52): SRP72 SULT1E1 AASDH GC NPFFR2 SMR3B EPHA5 UGT2A1 KDR RUFY3 STAP1 TMEM165 CSN1S1 PRR27 UGT2B4 KIT ENAM CENPC PDGFRA TMPRSS11D CLOCK PAICS PPAT ODAM TMPRSS11B EXOC1 TMPRSS11F YTHDC1 SRD5A3 UGT2B11 MOB1B GNRHR SLC4A4 CEP135 SPINK2 UGT2B7 GSX2 OPRPN TECRL CABS1 SMR3A SPMAP2L AMBN CSN2 DCK HOPX UGT2A3 MUC7 ADGRL3 UGT2A2 CRACD GRSF1

Column: 8844261.f3.docx-173-COX18
Caption: Supplementary 3 Table S2: prediction results for hsa-miR-4443  Click here for additional data file
Genes (51): CYP11B1 FGF5 ART3 NAAA CCNI CXCL6 ANXA3 USO1 ANKRD17 THAP6 EREG PRKG2 BMP2K COQ2 SCD5 FRAS1 LY6E PF4V1 LIN54 THAP9 RASGEF1B PPEF2 ALB MTHFD2L SCARB2 G3BP2 MRPL1 HNRNPD FAM47E-STBD1 TMEM150C CXCL5 ANTXR2 CXCL10 RASSF6 CDKL2 SHROOM3 SDAD1 EPGN COPS4 CYP11B2 NAA11 FAM47E PARM1 PRDM8 SEC31A PPBP AFM CXCL2 CCDC158 CNOT6L ODAPH

Column: 8844261.f3.docx-174-LY6H
Caption: Supplementary 3 Table S2: prediction results for hsa-miR-4443  Click here for additional data file
Genes (52): MROH6 EXOSC4 PARP10 SCRIB HGH1 GPT ZC3H3 CATSPERQ BOP1 HSF1 GFUS CYC1 OPLAH SACK1H GSDMD MROH1 ZFTRAF1 EEF1D SCRT1 CPSF1 FBXL6 SLC33A2 FOXH1 GRINA RHPN1 LRRC24 MAFA GPIHBP1 MAPK15 PLEC KIFC2 SPATC1 ZNF623 WDR97 TONSL PPP1R16A SHARPIN SLC39A4 SLC52A2 TIGD5 NRBP2 NAPRT VPS28 LRRC14 GPAA1 ZFP41 PYCR3 GLI4 EPPK1 RECQL4 ZNF707 DGAT1

Column: 8844261.f3.docx-175-C8orf82
Caption: Supplementary 3 Table S2: prediction results for hsa-miR-4443  Click here for additional data file
Genes (51): SMARCA2 PUM3 MPDZ TYRP1 ZDHHC21 PLPP6 ARHGAP39 AK3 GLIS3 BNC2 WASHC1 ZNF16 PTPRD IL33 INSL6 CCDC171 UHRF2 SLC1A1 PLGRKT ERMP1 ZNF251 RIC1 ZNF250 DMAC1 SNAPC3 RANBP6 FOXD4 FREM1 DOCK8 PSIP1 DMRT2 RLN1 TPD52L3 VLDLR MLANA CD274 DMRT1 DMRT3 KANK1 RFX3 ZNF34 BRD10 TTC39B NFIB COMMD5 SPATA6L KDM4C RCL1 CER1 ZNF7 GLDC

Column: 8844261.f3.docx-176-CNTLN
Caption: Supplementary 3 Table S2: prediction results for hsa-miR-4443  Click here for additional data file
Genes (52): PLAA SAXO1 HACD4 RRAGA IFT74 MTAP PRSS3 TEK APTX CDKN2A UBAP2 FOCAD MLLT3 AQP3 SMU1 KLHL9 DCAF12 DMRTA1 IFNA5 AQP7 IFNK TZMP1 BAG1 IFNA10 IFNA13 ACO1 ADAMTSL1 LINGO2 UBAP1 IFNA14 UBE2R2 LRRC19 TOPORS CAAP1 TMEM215 TAF1L MOB3B ELAVL2 SLC24A2 IFNA2 DENND4C B4GALT1 NOL6 IFNA1 SH3GL2 CHMP5 HAUS6 TUSC1 C9orf72 IFNA17 RIGI PLIN2

Column: 8844261.f3.docx-177-KIF24
Caption: Supplementary 3 Table S2: prediction results for hsa-miR-4443  Click here for additional data file
Genes (52): CSNK1G1 RPP25L UBAP1L PPIB NUDT2 GALT SULF1 IGDCC4 RBPMS2 OAZ2 CYP7B1 BHLHE22 C8orf44-SGK3 RASL12 ADHFE1 PDE7A SGK3 TTPA MYBL1 ARID3C TCF24 ANKDD1A CIAO2A SNX22 PLEKHO2 VXN CSPP1 PDCD7 PREX2 CILP SNX1 IGDCC3 MYORG GGH MCMDC2 SPMIP6 TRIM55 ASPH C8orf34 DNAJC5B TRIP4 MTFMT VCPIP1 ARFGEF1 CNTFR DCTN3 MTFR1 YTHDF3 PCLAF FAM219A RRS1 ZNF609

Column: 8844261.f3.docx-178-DPP8
Caption: Supplementary 3 Table S2: prediction results for hsa-miR-4443  Click here for additional data file
Genes (51): ADPGK MAP2K1 ITGA11 ISLR2 CALML4 KIF23 PKM THAP10 LRRC49 HEXA CD276 TLE3 MEGF11 STRA6 AAGAB LOXL1 SLC24A1 GOLGA6B BBS4 NR2E3 LCTL ZWILCH TBC1D21 DENND4A THSD4 HCN4 STOML1 GLCE MAP2K5 CELF6 INSYN1 RPLP1 CCDC33 IQCH MYO9A PAQR5 ISLR TIPIN SNAPC5 PIAS1 NEO1 HACD3 INTS14 NPTN CORO2B PML DIS3L SENP8 GOLGA6A PARP6 ARIH1
